Gene lists read by software from the paper's tables and supplementary files (Rummagene). Names were converted to human gene symbols, whatever the organism studied; row order is not kept.

Genes (18): GTF2I, PEX2, DET1, KDM4A, TMEM38B, BCL11A, CRTC1, SATB2, SIM1, KLF12, TMEM18, CENPW, MRTFB, LIN28B, EEFSEC, GPRC5B, FTO, CA10
Column: v1.xml-Table_2-Nearby_genea

Paper: PMC4734379
